Paper: PMC5297095
Source: Rummagene, which extracts columns of genes from supplementary tables. Genes are given as human symbols even where the study used another organism, and not in the table's order.

Column: 13040_2016_Article_122.nxml--Targeted_Gene
Caption: HK2 (r = 0.371, P = 2.96E-04) and PKM (r = 0.406, P = 6.39E-0**5**)  Partial correlation analyses for reassessing the relationship of ALDOA and hub genes. Partial correlation analyses were performed in R-package ‘corpcor’ to reassess the relationship between ALDOA and hub genes (the top ranked 10 genes with highest values of either degree or betweenness)r p aGSE19188CDC45CCNB1CDC20NUP37UBE2TCDCA8CEP55CCNB2MELKPSMB2PTTG1TCGA-LUAD
Genes (5): TK1 CCNB2 ALDOA CDC45 CDC20

Column: 13040_2016_Article_122.nxml--Unnamed_0
Genes (11): CDCA8 PSMB2 CDC20 CCNB1 MELK UBE2T NUP37 CEP55 CCNB2 CDC45 PTTG1
